Paper: PMC13263151
Source: Rummagene, which extracts columns of genes from supplementary tables. Genes are given as human symbols even where the study used another organism, and not in the table's order.

Column: 41588_2026_2616_MOESM2_ESM.xlsx-Supplementary_Table_9-Unnamed_6
Genes (240): AAK1, AASS, ABCD1, ABHD3, ABHD5, ABHD6, ABTB2, ACAA1, ACBD4, ACO2, ACOX1, ACSL5, ACSL6, ADCY9, ADI1, ALDH3B1, ALDH6A1, ALPI, AMFR, APOA1, APOA4, APOB, APOC3, AQP10, AQP11, AQP3, AQP7, ARAP2, ASAH2, ATP8B2, BCL9L, BCO1, BST1, C11orf24, C11orf86, C1QTNF12, C3orf85, C6orf132, C8G, CCSER2, CD36, CDHR2, CDKN1A, CHST6, CIB2, CIDEB, CIDEC, CNOT12, COL25A1, CREB3L3, CRK, CRYBG2, CXADR, CYP2C9, CYP3A4, CYP3A5, DAPK2, DEGS1, DGAT1, DGKA, DOK4, DUSP3, EDN3, EEPD1, EFNA1, EGFR, EHBP1L1, ENPP7, ENTPD7, EPS8L3, ERLIN1, F2RL1, FAM135A, FAM20C, FAM3C, FBXO2, FGD4, FGL2, FHIP2A, FKBP5, FLCN, FMO5, FNDC3B, FOLH1, FRAT1, FTCD, GABARAPL1, GALNS, GALNT6, GLTPD2, GRAMD4, GSDME, GUCD1, HACD2, HECA, HERC4, HEXIM1, HIPK3, HNF4G, HPGD, HRH2, INSR, ISG20, IYD, KAT2B, KCNK5, KIF13B, KLC4, KLF6, KLF9, LAMB2, LAMB3, LCT, LEAP2, LIPA, LMBR1L, LMO4, LPCAT3, LPGAT1, LRP1, MAPKBP1, MFN2, MFSD2A, MIA2, MICA, MIDEAS, MME, MMP15, MPP1, MST1, MTTP, MYO7B, NAT2, NBL1, NCOA4, NDST1, NELL2, NET1, NEU4, NPC1L1, NPNT, NR1I2, NSDHL, OGDH, OTOP3, PAG1, PCK1, PCNX1, PDK4, PDLIM2, PI4K2B, PLIN2, PLPP1, PLXNA2, PNPLA2, PON2, POR, POU5F1, PPP1CC, PPP4R1, PRKAB2, PRKCZ, PRR15, PRRG4, PUS10, PXDC1, RAB17, RAB6A, REEP1, REEP3, RETREG1, RHOF, RHOU, RNF141, S100G, SAR1B, SAT2, SCAP, SCARB1, SEC14L2, SEC16B, SEC22C, SEC24A, SERPINE2, SFXN3, SGMS2, SLC13A2, SLC19A1, SLC20A2, SLC22A5, SLC28A1, SLC2A12, SLC2A5, SLC31A1, SLC31A2, SLC35D1, SLC39A4, SLC3A2, SLC41A2, SLC46A1, SLC5A1, SLC7A7, SLC9A1, SLMAP, SMAD7, SMLR1, SMOX, SOAT2, SORBS3, SSUH2, SSX2IP, STX12, SULT4A1, SURF4, TBC1D8, TCP11L1, TEF, TFPI, TGS1, THSD4, TIMP2, TM4SF20, TM4SF4, TM4SF5, TMEM150B, TMEM64, TNFRSF12A, TOB2, TONSL, TSC22D3, TULP4, UBL3, UGT2B7, VEGFA, VNN1, WNT2B, WWC1, ZBTB16, ZBTB7B, ZYG11B
